Paper: PMC9485710
Gene lists read by software from the paper's tables and supplementary files (Rummagene). Names were converted to human gene symbols, whatever the organism studied; row order is not kept.

Column: 8973721.f4.docx-0-gene
Caption: Supplementary Table 4: differentially costimulatory molecule genes were selected between the high-risk group and the low-risk group  Click here for additional data file
Genes (135): UPB1 CFHR4 HMGA1 CYP2A7 APOC3 DKK1 LOXL4 GYS2 CA9 S100A6 BHMT ACSM2B G6PD HGFAC GLYAT AZGP1 SLC38A1 S100A11 GCGR TTR CPS1 CYP4A11 F9 CES2 PRAP1 GAL3ST1 SLC10A1 HKDC1 CYP3A4 ADH1B PGC SLC16A3 FMO3 PCK1 TDO2 CYP2A6 TPX2 APOA1 FNDC5 OTC SAA4 APOA5 HSD17B13 SPHK1 RAP1GAP MYBL2 CYP8B1 UBD ADH1C FETUB CYP2B6 SLC27A5 SERPINC1 UGT1A4 SLC13A5 ALDH1L1 MCM2 ALDOB FOXQ1 SOX9 UGT2B10 HPX UBE2C AFP HSD11B1 RDH16 CDC20 CFHR3 S100A9 APOF FTCD SLC1A5 CYP2C9 CYP2C8 GSTM1 CDO1 TOP2A PAFAH1B3 ADH4 DCXR CD24 TRNP1 SLC22A1 S100P DNASE1L3 CYP4A22 DSG2 F12 SFN INSIG1 FBP1 MT2A CYP1A2 HSD17B6 PON3 SOX4 ACSM2A HPR AFM RBP4 C6 SDS C8A SULT2A1 CCL16 HAO1 AGXT GLYATL1 UROC1 COL1A1 MT1X A1BG SPP2 GNMT RTP3 IER3 CCL20 PLG AKR7A3 PON1 AQP9 HP ADH1A CYP2E1 COX7B2 LECT2 MMP9 TTC36 SPP1 TAT HRG SPINK1 GSTA1 MMP7 HPD

Column: 8973721.f3.docx-0-id
Caption: Supplementary Table 3: 10 prognostic costimulatory molecule genes selected by univariate Cox regression analysis for further analysis  Click here for additional data file
Genes (10): TNFSF4 LTBR TNFRSF11B CD276 TMIGD2 TNFRSF21 TNFRSF4 TNFRSF11A TNFRSF12A RELT

Column: 8973721.f1.docx-0-Official_symbol
Caption: Supplementary Table 1: the characteristics of the costimulatory molecule genes from previous research  Click here for additional data file
Genes (59): TNFRSF11B TNFSF12 TNFSF18 VTCN1 CD274 TMIGD2 TNFSF8 HHLA2 EDA TNFRSF10B TNFSF11 NGFR PDCD1 TNFSF14 ICOS CD70 TNFSF13B CTLA4 TNFRSF17 TNFRSF9 LTA CD40LG TNF ICOSLG TNFRSF25 FASLG TNFSF15 CD40 LTB FAS TNFRSF10D TNFRSF1B TNFRSF21 TNFRSF14 TNFRSF10A TNFRSF1A TNFSF9 TNFRSF10C TNFRSF12A CD80 TNFRSF11A CD276 TNFRSF19 TNFRSF6B RELT LTBR EDAR TNFRSF18 CD27 TNFRSF8 TNFSF13 TNFSF4 PDCD1LG2 TNFRSF4 CD28 EDA2R CD86 TNFSF10 TNFRSF13C
